Gene lists read by software from the paper's tables and supplementary files (Rummagene). Names were converted to human gene symbols, whatever the organism studied; row order is not kept.

Genes (10): ROMO1, PYY, CAMP, FAU, H2AC19, LEAP2, RARRES2, H2AC6, H2AC21, H2AX
Column: 41522_2025_837_MOESM3_ESM.xlsx-Table_S2_v2-AnnotatedTranscript-emapper_Preferred_name

Genes (6): FAU, H2AX, H2AC19, CAMP, RARRES2, ROMO1
Column: 41522_2025_837_MOESM4_ESM.xlsx-TableS5-Ebis_amp_gene_abundance-Preferred_name

Genes (8): RARRES2, ROMO1, H2AX, UQCRQ, CAMP, FAU, H2AC6, H2AC21
Column: 41522_2025_837_MOESM5_ESM.xlsx-TableS6-Pcin_amp_gene_abundance-Preferred_name

Genes (6): H2AC19, CAMP, ROMO1, H2AC21, H2AX, FAU
Column: 41522_2025_837_MOESM6_ESM.xlsx-TableS7-Nvir_amp_gene_abundance-Preferred_name

Paper: PMC12635268
